Paper: PMC13641289
Gene lists read by software from the paper's tables and supplementary files (Rummagene). Names were converted to human gene symbols, whatever the organism studied; row order is not kept.

Column: HEM3-10-e70496-s001.docx-1-ANKRD26
Genes (5): ASXL1, CALR, BRAF, BCOR, CBL

Column: HEM3-10-e70496-s001.docx-1-CEBPA
Genes (5): DNMT3A, DDX41, EZH2, CSF3R, ETV6

Column: HEM3-10-e70496-s001.docx-1-FLT3
Genes (5): GATA1, HRAS, IDH1, GNAS, GATA2

Column: HEM3-10-e70496-s001.docx-1-IDH2
Genes (5): KRAS, IKZF1, KIT, JAK2, MPL

Column: HEM3-10-e70496-s001.docx-1-MYD88
Genes (5): NPM1, PHF6, NRAS, NF1, PTPN11

Column: HEM3-10-e70496-s001.docx-1-PPM1D
Genes (5): RUNX1, SF3B1, RAD21, SRSF2, SETBP1

Column: HEM3-10-e70496-s001.docx-1-STAT3
Genes (5): STAG2, U2AF1, TP53, UBA1, TET2
